Gene lists read by software from the paper's tables and supplementary files (Rummagene). Names were converted to human gene symbols, whatever the organism studied; row order is not kept.

Genes (29): ALX4, CCL19, CD24, CEMIP, CPEB1, DLX2, EZR, FZD2, GKN2, HRG, IL27, IRS2, KDM4B, LEF1, MMP1, MMP11, MMP13, NDRG2, NKX3-2, NTRK3, PAK5, PRKCQ, PTPRZ1, SCUBE2, SDC1, SIAH2, SIM2, VWCE, WT1
Column: mmc2.xlsx-Sheet1-id

Paper: PMC12857188
